Paper: PMC13810878
Source: Rummagene, which extracts columns of genes from supplementary tables. Genes are given as human symbols even where the study used another organism, and not in the table's order.

Column: v1.xml-Table_3-Item
Genes (14): KRT14, KRT10, KRT17, KRT19, KRT16, KRT7, KRT1, KRT18, KRT15, KRT9, KRT4, KRT20, KRT5, KRT3
